Gene lists read by software from the paper's tables and supplementary files (Rummagene). Names were converted to human gene symbols, whatever the organism studied; row order is not kept.

Genes (7): C12orf57, C2, C3, C4A, C7, PLAC8, SUPT20H
Column: molecules-17-12553.nxml--HSQC
Caption: its structure. Connectivity among these frameworks was deduced from the HMBC correlations (Figure 2, **Table 1**)  Mono- and bi-dimensional NMR data for compound 2C2C3C4C7C8C10C11C12C13C14C15

Paper: PMC6268977
